Paper: PMC10242730
Gene lists read by software from the paper's tables and supplementary files (Rummagene). Names were converted to human gene symbols, whatever the organism studied; row order is not kept.

Column: x-08-x230409.pdf-2-C2
Genes (6): C3, C4A, C5, C6, C7, C9
